Source: Rummagene, which extracts columns of genes from supplementary tables. Genes are given as human symbols even where the study used another organism, and not in the table's order.

Genes (5): EZH2 HDAC6 KDM3A SETD2 SMYD2
Column: cells-10-01662.nxml--Epigenetic_Regulators
Caption: the known epigenetic regulators that are involved in the connections of these two processes (**Table 1**)  The dual roles of epigenetic regulators in cell cycle and ciliogenesis regulationSMYD2SETD2EZH2KDM3AHDAC6

Paper: PMC8307023
